Paper: PMC13737690
Gene lists read by software from the paper's tables and supplementary files (Rummagene). Names were converted to human gene symbols, whatever the organism studied; row order is not kept.

Column: 12967_2026_8773_MOESM2_ESM.pdf-3-Antigen
Genes (9): IL7R, PTPRC, ENTPD1, CD27, CD4, CD19, CD38, CD24, SDC1
